Gene lists read by software from the paper's tables and supplementary files (Rummagene). Names were converted to human gene symbols, whatever the organism studied; row order is not kept.

Genes (6): OR2L13, FAM90A1, SNED1, PNPLA7, SLFN12, RASSF9
Column: fimmu-08-00445.nxml--Promoter
Caption: predictive models. We list the occurrence of features across our predictive models in Table S**2**  Annotation of CpGs recurrently used in classification of B-cell ELISPOT outcomesZNF536NID2MEDAGFMNL2SYCP1CDK19PFKP

Genes (7): MEDAG, ZNF536, FMNL2, PFKP, SYCP1, CDK19, NID2
Column: fimmu-08-00445.nxml--Body

Paper: PMC5399034
